Paper: PMC6102638
Source: Rummagene, which extracts columns of genes from supplementary tables. Genes are given as human symbols even where the study used another organism, and not in the table's order.

Column: mmr-18-03-3289.nxml--Node
Caption: vesicular inhibitory amino acid transporter (SLC32A1); and twist-related protein 1 (TWIST1) are listed in **Table II**  Importance scores of the subnetwork nodesARXCYP17A1CYP19A1ESR2FGF9FOXL2GATA4HSD11B1HSD3B2LEFTY1MYOCDNR5A1SLC32A1STARPITX2TWIST1
Genes (16): ARX, PITX2, SLC32A1, TWIST1, NR5A1, GATA4, FOXL2, HSD3B2, ESR2, CYP19A1, STAR, FGF9, MYOCD, HSD11B1, LEFTY1, CYP17A1
